Paper: PMC12025292
Source: Rummagene, which extracts columns of genes from supplementary tables. Genes are given as human symbols even where the study used another organism, and not in the table's order.

Column: biomolecules-15-00583.nxml-Table_2-Protein_Name
Genes (6): PPIA, YWHAZ, TSPAN33, ITGA2B, GP9, GP5
